Gene lists read by software from the paper's tables and supplementary files (Rummagene). Names were converted to human gene symbols, whatever the organism studied; row order is not kept.

Genes (105): PTPRCAP PITPNC1 CD79A BANK1 ACAP1 TCL1A IKZF1 IRAG2 MOB3A FCER2 PIK3CD NLRP1 RFX5 TLR9 LY9 IL16 RGS13 SKAP1 LRRK1 MS4A1 SIT1 TRAF3 FCAMR LILRA4 LTB PTK2B TNFRSF9 KMO ATP2A3 TLR10 GMDS BTN3A1 CARD8 SERPINA5 PLA2G2D STAP1 MYO1G CXCR5 ZBTB1 TMED8 GRK6 CSK TIMD4 SLC1A2 STRBP SPIB AICDA HVCN1 FCHO1 SIRPG BLK GP1BA PSIP1 ZNF800 CD22 PSD4 TBC1D10C CCDC126 SCGB3A1 PASK CD79B SLAMF1 DOCK8 BTLA RELT TXK SERPINA9 LRRC4 KCNQ5 CR2 PRKD2 CR1 FCRL5 FCRL1 UHRF2 IRF4 PARVG ANO9 PNOC SNX22 MAP4K1 CASP2 FCRL3 HIPK4 LAT DEF6 ELL3 ZNF318 BCAS4 SUSD3 CD19 NEIL1 RBP5 NIBAN3 ITGB7 ANP32B INPP5D P2RY10 VPREB3 ANXA2R ZBTB25 CLEC4M CLEC2D FCRL2 CCR6
Column: 6605684x11.xls-NegCorr_FusNeg_miR206-Unnamed_1
Caption: Click here for additional data file

Genes (143): ZCCHC24 CAV3 SH3BGR MXRA7 SYNPO2 MYL11 HRC COL25A1 MYOM1 RBM24 PTPN21 LMOD3 JAG2 ATP2A1 IP6K3 MYBPC2 COL16A1 MYOZ2 ZNF106 NEB PDLIM5 PALM2AKAP2 CKM IL17B MYBPH PDLIM3 GPC1 CFL2 ACVR2A SMYD1 HSPB3 MYL6B TNNT3 HOMER1 PXN ASB5 ALPK3 HS6ST2 IGF2 KIF1B LRRC39 ARPP21 MID1 UNC45B C1orf105 LRRFIP1 FITM1 MYOG TPM1 PSMD1 SGCD TPM2 RTN4 CSDC2 CAP2 TRIM55 MYOM3 PRADC1 PSEN2 SRPK3 MYL4 PDE4DIP MYL1 PPFIA4 DCAF5 MYOT DMPK GATM TNNI1 NES JPH2 QKI KLHL31 ACTC1 LRRN1 PLXNA2 CACNA1S TMEM47 MYH8 MCU RXRG STAC3 NCAM1 CACNB1 PKIA TMEM182 TSPAN12 SRL ATP2A2 HES6 SMPX DES MYH3 SHD LDB3 SPARC HSPB2 KLHL41 SEPTIN11 CKB XIRP2 DYNC1LI2 PRDX6 TEAD4 TMCC2 ITGB1BP2 STARD13 DOK7 TNNI2 MAP4 SEPTIN4 COL1A2 CHRNB1 ENO3 ACTA1 NPNT RTN2 APOBEC2 TNNT2 EPDR1 PDLIM7 CAVIN4 GAMT ACTN2 CASQ2 TRIM72 NEXN TTN SYNPO2L SELENOW SCN3B RYR1 RBM20 FNDC5 MYO18B ANK1 RRAGD JAM3 MYBPC1 TNNC2 CHRNA1 TNNC1 PWWP3B
Column: 6605684x11.xls-PosCorr_FusNeg_miR206-Unnamed_1
Caption: Click here for additional data file

Genes (42): TUBGCP6 RALGDS SEC22C ACAA1 SSBP1 FOXD3 H2AC6 F10 PITRM1 GLT8D1 PLA2G6 CDK12 ERICH1 ARHGAP22 BCAR1 EXOC1 KIFC2 ZNF836 MKNK1 REEP4 HSPA12A ARHGEF1 SEMA4A ATP5MK GNPTG SH3KBP1 SRGAP2 MID1IP1 GAS2L1 RPS16 UNC5B FBH1 SERPIND1 LAS1L CLEC16A PPIF NTAN1 CBR1 ADCK2 GOLGA1 INO80E GATD3
Column: 6605684x11.xls-NegCorr_FusPos_miR206-Unnamed_1
Caption: Click here for additional data file

Genes (14): GRK6 IRF4 UHRF2 CD79B ITGB7 FCER2 ANO9 SUSD3 MOB3A HVCN1 CLEC2D MS4A1 BLK LRRK1
Column: 6605684x11.xls-NegCorr_AllRMS_miR206-Unnamed_1
Caption: Click here for additional data file

Genes (22): LRRN1 C1orf105 MYL4 ACTC1 RBM24 FNDC5 NEXN ACTN2 DES TPM2 CHRNA1 MYH3 NEB PALM2AKAP2 PDLIM7 KLHL41 TNNI2 HS6ST2 MYL11 ATP2A2 NES TNNI1
Column: 6605684x11.xls-PosCorr_AllRMS_miR206-Unnamed_1
Caption: Click here for additional data file

Paper: PMC2883695
